Gene lists read by software from the paper's tables and supplementary files (Rummagene). Names were converted to human gene symbols, whatever the organism studied; row order is not kept.

Genes (10): TNNI3 MYH7 MYL4 GATA4 MYL2 TNNI1 SRF MYH6 ATP2A2 HPRT1
Column: v1.xml--Gene_Name

Paper: PMC6220122
